Paper: PMC8485017
Source: Rummagene, which extracts columns of genes from supplementary tables. Genes are given as human symbols even where the study used another organism, and not in the table's order.

Column: or-46-05-8189.nxml--Gene
Caption: miR-424-5p were normalized to GAPDH and U6, respectively. The primer sequences are listed in **Table I**  Primer sequences used for reverse transcription-quantitative PCRmiR-424-5pU6TINCRLATS1CTGFCCN1AXLGAPDH
Genes (6): AXL, CCN1, CCN2, GAPDH, LATS1, TINCR
